Paper: PMC13738179
Gene lists read by software from the paper's tables and supplementary files (Rummagene). Names were converted to human gene symbols, whatever the organism studied; row order is not kept.

Column: v1.xml-Table_1-Target_antigen
Genes (6): CD276, CDH17, ERBB2, MSLN, MUC1, ROR2
